Source: Rummagene, which extracts columns of genes from supplementary tables. Genes are given as human symbols even where the study used another organism, and not in the table's order.

Genes (7): DNM2 ETFDH OPA1 RRM2B SPG7 TRIT1 TWNK
Column: ANA-77-753-s001.docx-0-Nuclear_Genes_with_Mutations
Caption: Supporting Information Table 1  Click here for additional data file

Paper: PMC4737121
